Paper: PMC10064275
Source: Rummagene, which extracts columns of genes from supplementary tables. Genes are given as human symbols even where the study used another organism, and not in the table's order.

Column: Table_2.xlsx-Sheet1-Gene
Caption: LIPT1, LIAS, DLD, DBT, GCSH, DLST, DLAT, PDHA1, PDHB, SLC31A1, ATP7A, and ATP7B ( **Supplementary Table S2**)  List of 13 cuproptosis-related genes  Click here for additional data file
Genes (13): ATP7A, ATP7B, DBT, DLAT, DLD, DLST, FDX1, GCSH, LIAS, LIPT1, PDHA1, PDHB, SLC31A1
